Paper: PMC11711370
Gene lists read by software from the paper's tables and supplementary files (Rummagene). Names were converted to human gene symbols, whatever the organism studied; row order is not kept.

Column: APJCP-25-3489.nxml-Table_1-Gene
Genes (28): TP53, BRIP1, TERF1, MAP2K4, MTRR, ERCC1, BRCA2, SLC4A7, TP63, LRFN2, DNAH11, MTHFR, NME1, SLC19A1, PALB2, GSTT1, ANKLE1, MDM2, ATM, CYP19A1, TCF21, TERT, FGFR2, BIRC5, FOLH1, REV1, OGG1, DCC

Column: APJCP-25-3489.nxml-Table_2-Gene
Genes (24): CYP2D6, CYP19A1, CYP1A1, TERT, TERF2, FGFR2, REV1, PSCA, GSTT1, TP63, ERCC5, ARID5B, TERF1, BCL2, TCF21, MTHFR, HOXA7, IKZF1, TNKS, GSTM1, GSTP1, BRIP1, ERCC1, AKT1

Column: APJCP-25-3489.nxml-Table_3-Gene
Genes (11): ERCC1, REV3L, BRIP1, POT1, TCF21, TP63, TERT, LRFN2, CYP1A1, ERCC5, TERF2
